Gene lists read by software from the paper's tables and supplementary files (Rummagene). Names were converted to human gene symbols, whatever the organism studied; row order is not kept.

Genes (8): ATF4, CD86, DDIT3, HSPA5, IL10, MRC1, PECAM1, VEGFA
Column: 12951_2026_4759_MOESM1_ESM.docx-0-Unnamed_0

Paper: PMC13617955
